Paper: PMC11310605
Gene lists read by software from the paper's tables and supplementary files (Rummagene). Names were converted to human gene symbols, whatever the organism studied; row order is not kept.

Column: tpmd230476.SD1.pdf-3-Code
Genes (9): AK1, AK2, AK3, AK4, AK5, AK6, AK7, AK8, AK9
